Source: Rummagene, which extracts columns of genes from supplementary tables. Genes are given as human symbols even where the study used another organism, and not in the table's order.

Genes (8): ASB11, ASB2, ASB3, ASB4, ASB6, ASB9, SOCS1, WSB1
Column: fonc-02-00010.nxml--Cul5-type_ubiquitin_ligases
Caption: The “classical” SOCS box proteins can be divided into two distinct families. Cul**2**  Cul5-type ubiquitin ligases and corresponding substratesSOCS1ElonginASSB1, 2, and 4WSB1ASB2ASB3ASB4ASB6ASB9ASB11

Paper: PMC3355856
